Source: Rummagene, which extracts columns of genes from supplementary tables. Genes are given as human symbols even where the study used another organism, and not in the table's order.

Genes (25): ABCB11 ALAD APOA2 ATRN AZGP1 C1S C4BPB C5 C6 CA3 CXCL12 CYP2E1 EGFR HAO1 HNF4A IL4R KLKB1 MBL2 MEOX2 MX2 NOX4 OAS1 PROC PTGER3 VIPR1
Column: 1756-9966-28-107.nxml--Gene_Symbol
Caption: and oxidative stress were also involved in the process of hepatocarcinogenesis. Tables 4 and **5**  The down-regulated DEGs sharing from cirrhosis to metastasis stage relating to the following GO processC5IL4RAMBL2NOX4ATRNC1SC4BPBAZGP1C6CXCL12MX2OAS1RT1-S3VIPR1APOA2BCL6_predictedKLKB1PROCPTGER3MEOX2CA3ABCB11ALADCYP2E1EGFRHAO1HNF4A

Genes (31): ANXA1 C1QC CCND1 CD24 CD276 CD36 CD74 CRYAB DEFB1 EGR1 FABP4 GCLC GGT1 GPX2 GPX3 GSR GSS HLA-DMA HLA-DMB HSP90AB1 LAMC1 NOL3 NQO1 PDLIM1 PLSCR1 PRNP S100A8 S100A9 SLC25A4 SPP1 TXNRD1
Column: 1756-9966-28-107.nxml--Gene_symbol

Paper: PMC2729293
